Source: Rummagene, which extracts columns of genes from supplementary tables. Genes are given as human symbols even where the study used another organism, and not in the table's order.

Genes (136): GOLGA6C, HMGB4, CSHL1, PCDHA8, SPATS1, GPX5, TKTL1, KIF4B, MEIOB, PDHA2, GAGE2E, LRTM3, CSNK1A1L, RBMY1B, RBMY1F, SPATA33, NT5C1B-RDH14, IGLL1, PRAME, RPL10L, SSX1, GAGE12F, SSX3, LALBA, STKLD1, PCDHA4, TDRD12, EXD1, NLRP10, H1-6, HNRNPCL2, KIF24, NAA11, RBMXL2, MEIOC, PAGE2B, GAGE2A, MAGEB18, H2BC3, GOLGA6D, RBMY1E, PCDHA5, RBMY1D, NUTM2F, STK31, MAGEB16, CT45A2, SPANXB1, CTAG1A, KASH5, FANCA, KRTAP9-2, TUBA3E, CCDC63, DPPA2, KRTAP13-1, CSN3, WFDC11, GOLGA6A, ZNF560, PCDHA13, PCDHA9, H2BC1, LIN28B, CYP11B1, TMCO5A, SPATA22, DCAF4L2, SPANXD, PABPC3, GOLGA6B, ENDOV, H1-1, SMC1B, CTAG2, IGF2BP1, CT45A1, POTEF, FUT5, PKMYT1, PBK, CT83, HNRNPCL1, GARIN5B, SPA17, TUBA3C, DPEP3, MAGEC1, ODF4, SYCE1L, ODF1, CDRT15, TAF1L, SPANXC, SSX2, PGK2, CXorf49, FAM25G, MAGEA1, PIWIL1, GAGE12H, FABP12, GOLGA6L6, SKA3, SIX6, MAGEC2, MAGEA3, GAGE1, DDX4, MAGEA4, PRH1, SPATA31G1, CERS3, AXDND1, TTK, PAGE2, YBX2, CALR3, CFHR5, ACTL8, CT45A3, H4C6, ANKRD60, POTEG, IL4I1, PAGE1, SLC25A52, PIK3R3, FAM25C, ZC2HC1B, RGPD4, CTAGE1, RBMY1A1, GAGE12G, GAPDHS, KRT28
Column: oncotarget-08-92966-s004.xlsx-Supplementary_Table3-Unnamed_0
Caption: and 34 ovary tumors, we identified 136 putative CT genes at the protein level (**Supplementary Table 3**)

Genes (353): CCDC83, TCP11, UTF1, SYCP3, ERICH6, SPATS1, SLC26A8, MEIOB, CPXCR1, CGB1, TEX101, RIMBP3C, LDHC, ZPBP2, GLIPR1L1, RSPH6A, H1-6, TSPYL6, EQTN, PKD2L2, AKNAD1, IL17F, ZNF683, CCL27, MAGEA11, GTSF1, FEZF1, CCDC42, PCDHA2, SPRR4, YBX2, ADAMTS20, MAGEA4, OR2J3, FANCD2OS, DMRT1, NUTM1, TUBA3E, TKTL2, POTEG, CMTM2, NT5C1B, TMCO2, CLPSL1, CT83, SUN3, CSTL1, PDZD9, TBC1D26, SYCE3, RNF113B, ALLC, TTC29, SAMD7, LYPD4, ADAM20, IGLL1, PRDM13, ZSCAN5B, ACRV1, IZUMO1, TXNDC2, SEL1L2, PP2D1, TMEM270, SPATA31E1, OTP, PCDHA1, H2BW1, PCP2, DDX4, RAD21L1, CGB8, PAGE1, MAGEB16, GAST, FAM187B, FAM47C, SLC9B1, MAGEA1, TEX19, ADAM2, IGF2BP1, VCX, PRDM7, SPATA31F1, ROPN1B, MAGEC1, OR1J4, SIRPD, GSG1, SSX1, PURG, FSCB, GPX6, BOLL, KRT82, TEKT5, KLHL10, EXD1, IZUMO2, ROPN1, CDC20B, DCAF8L1, ENTHD1, SPACA3, CLPSL2, POU5F2, MARCHF11, CPA5, H2AB1, CCDC54, BRDT, PAGE2B, RPL10L, ACSBG2, RNF148, H2AP, PRAME, SPZ1, TEX38, MAGEA2, PRSS54, SSX5, CCDC166, OR5M11, GOLGA6L6, OTOP2, TRIM71, ZAR1L, CTAGE1, MAGEB2, CCDC183, MAGEB1, ESX1, CALR3, VCX3B, GAGE1, POM121L2, TRIML1, SPATA22, TENT5D, CCDC185, RFPL4B, TSSK1B, SPEM1, RAD51AP2, GUCA1A, SOX30, SPANXA2, TMEM31, GTF2A1L, PCDHA4, NBPF6, BPIFC, LYZL6, IQCF1, PIWIL3, SPATA4, IL13, CGB5, OR1J2, GOLGA6L1, WFDC10A, SMCP, KRT33B, PPEF2, PCDHA8, OR10H5, GIP, DAZ1, PRSS41, PCDHA5, TPTE, SPATA12, NAA11, TEX14, OR6B2, CTAG2, GOLGA6B, GPR31, GABRR3, RSPH10B2, PRDM9, MAGEA3, CTAG1B, DCAF8L2, MAGEA8, MARCHF10, CT45A3, FAM9C, FSCN3, PANX3, DPEP3, ACTL8, DAZL, COX7B2, FKBP6, NEUROG2, GTSF1L, NUP210L, OR4N4, FNDC7, ZNF479, HEATR9, CT45A1, PASD1, COX8C, TUBA3C, PRND, SYNGR4, FTHL17, TP53TG3B, SPMAP2, RNF133, CT45A2, MAGEC2, PSG3, CERS3, HMHB1, PSMA8, GAGE12D, TRIML2, LEMD1, SAGE1, FATE1, VCX3A, CT45A5, ABHD1, DKKL1, GAGE2A, TCHHL1, GARIN5B, TMPRSS11F, GARIN1B, PSG8, RNF151, CATSPERZ, RHOXF2B, OR8A1, TMPRSS12, DCAF4L2, PCDHA13, ANKRD7, PRPS1L1, NLRP10, ZC2HC1B, FBXO39, H1-7, GAPDHS, SPATA31C1, TKTL1, CNBD2, TGM7, LIN28B, TTLL2, FAM170A, NUTM2F, CCDC62, CAGE1, LRRD1, ZDHHC19, ADAM29, BTG4, SAXO1, LDHAL6B, CIB4, WDR87, TSGA10IP, KRT33A, SPATA21, FOXE3, GAGE12J, CAPZA3, SSX3, VRTN, CCIN, TEX35, ACR, HORMAD1, DEFB126, SLCO6A1, DPPA2, UBL4B, SPANXC, RBPJL, FAM221B, RNF17, HSFY2, SSX4, CT45A6, LRTM3, ODF4, PCDHA7, MAGEA12, TGIF2LX, DDX53, CSNK1A1L, PCDHAC1, TDRD12, PAGE5, MAGEB6, HDGFL1, DCST1, CRYBA4, PIWIL1, FUT5, AXDND1, MAEL, CATSPERT, OR56A3, FAM209A, SPATA32, PCDHA9, HSF5, CST9, GAGE13, ADAD2, RFX6, ZNF560, EPPIN, WDR64, SPINK2, TPPP2, LYZL4, RBMXL2, NLRP4, VCX2, RBM46, SSX2, TMEM89, EFCAB3, SLC25A2, TAS2R1, TEX11, TEX15, MAGEA9B, FMR1NB, ZAR1, PGK2, MAGEA6, KCNV2, H3C12, PAGE2, CIMIP2A, KASH5, EFCAB5, HNRNPCL2, SEPTIN12, H2BC3, KCTD19, CRISP2, GARIN4
Column: oncotarget-08-92966-s005.xls-BLCA-genename
Caption: between samples expressing (FPKM or RSEM >1) or not expressing a given CT gene. **Supplementary Table 4**

Genes (438): TUBA3E, LRTM3, BTG4, OTOP2, TRIM49, SPATA31C1, CRISP1, ADAM18, DKKL1, IQCF1, CCIN, CTAGE1, TSGA10IP, RFX6, NLRP10, MAGEA6, CIB4, OR13G1, FAM47A, SEL1L2, TXNDC2, MAGEB2, CGB5, PRAMEF12, FNDC7, ZDHHC19, CSH2, IZUMO1, PRSS55, FAM209A, WFDC6, KRT82, HMHB1, INHA, DCAF8L2, VCX, TEX11, TBC1D26, TSPYL6, MROH2B, POTED, CLPSL2, CSTL1, TMEM270, TKTL2, ACRV1, OR10H5, AKNAD1, OR2K2, CT45A2, OR1C1, DCAF8L1, GTSF1, H1-6, SYCP1, SPATA31A3, SPINK2, LIN28B, OR6B2, SYCE3, SPANXC, CMTM2, NLRP4, TDRD12, PDCL2, DCAF4L2, MAGEA4, PLCZ1, ADAD2, SEPTIN12, DPPA2, LYPD4, SSX2, CIMIP2A, SMC1B, BARHL2, NUTM1, TUBA3C, FAM9C, ACTL8, PCDHA7, WDR64, TTLL2, H2AP, RNF148, GAGE2A, GOLGA6A, CNBD2, SOX30, DDX53, VRTN, PANX3, LUZP4, EQTN, IL13, KRT35, PRSS54, CSN3, RSPH6A, TEKT5, ALLC, DMRT1, MAGEB18, CCDC27, MAGEC2, CALHM4, WFDC10A, MARCHF10, PCDHA8, PAPOLB, GOLGA6L6, GAGE12J, DDX4, POTEG, SPINT3, IGLL1, TPTE, MAGEB1, FAM187B, DCST1, SUN3, SSMEM1, SPMAP2, TERB1, VCX3A, ADAM20, CGB8, SPANXN3, NLRP5, CCDC183, PRAME, CCDC185, TTC29, INSL3, GSG1, SPMIP9, PSKH2, EXD1, PCDHA9, TSSK1B, NBPF6, SLFNL1, MORC1, CAGE1, CCDC83, RAD51AP2, MAGEB6, FAM170B, HEATR9, TRIML2, LYZL2, POU5F2, GOLGA6L1, MAGEB16, OR4N4, ACSBG2, H2AB1, TEX101, PCDHAC1, TRIML1, KCTD19, PCDHA1, SHCBP1L, EDDM3B, FATE1, BRDT, EFCAB5, FAM47C, R3HDML, SLC25A2, KLHL10, SIRPD, RBPJL, ANKRD7, POTEC, PAGE5, FAM221B, SPATA31F1, DPEP3, GTSF1L, GPR31, PRPS1L1, LEMD1, RHOXF2B, SAGE1, HSF5, OR1E1, TMPRSS11F, CATSPERT, PRDM7, STARD6, PAGE2B, NT5C1B, MAGEA2, PIWIL1, GLIPR1L1, MARCHF11, ODF4, ESX1, KRT33A, CPA5, TMCO2, KCNV2, AXDND1, RFPL4B, SLC9B1, SPATA4, RNF151, ZAN, CT45A6, SPATA31A5, SIX6, FTHL17, SPATA3, FMR1NB, DYDC1, CTAG1B, FBXO39, KRT33B, ACTL7B, FAM9A, RBM46, OR5M11, OR51Q1, MAGEA12, SYNGR4, ADAMTS20, HORMAD2, DEFB126, CTAGE6, ZPBP, BOLL, CLRN1, STK31, OR8A1, TSACC, COX8C, PCDHA4, OPN5, KCNU1, CT45A1, FSCN3, CCDC62, GSTA5, GAGE12D, GUCA1A, POM121L2, H2BC3, CFHR5, NUTM2F, LRRD1, GAPDHS, TMEM31, ENTHD1, H3C12, PCDHA2, KIF4B, LDHAL6B, TBATA, SSX1, PP2D1, NEUROG2, SPANXA2, IRGC, SERINC4, ZSCAN5B, FEZF1, TCHHL1, GARIN6, CDC20B, CSNK1A1L, CT83, CLPSL1, TRIM71, GAB4, FOXE3, USP50, PRDM13, FANCD2OS, PRSS41, PFN4, SPEM1, ADAM29, TEX19, FKBP6, RNF17, MAGEA9B, SAXO1, MAGEA11, SPATA12, RNF113B, PAGE2, CRISP2, MAGEA1, CBY2, XKR3, TGIF2LX, SPATA22, CCDC166, SPPL2C, MS4A6E, RNF133, OTP, SSX4, TMPRSS12, DAZL, NAA11, VCX3B, HORMAD1, ASZ1, TCP11, TFDP3, PSG8, SCN10A, LRRC74A, MMP20, GPR139, CTAG2, PPP3R2, OR3A1, DMRTC2, PSG3, OR1J4, TAS2R1, ADAM2, OR6F1, INSL6, OR52E6, SPATA32, LRRC52, ERICH6, PRSS37, GTF2A1L, ZPBP2, NLRP8, LYZL1, PGK2, MAGEC1, SPATA31A6, CCL27, HTN1, USP26, PKD2L2, GAST, CNGA2, IL21, TP53TG3B, GARIN1B, MAEL, SPATS1, CT45A5, LDHC, TGM7, CT45A3, CAPZA3, RBMXL2, RGSL1, IGF2BP1, MAGEA3, H1-1, SYCP3, FAM170A, TEX38, MAGEB4, WDR87, ROPN1B, TEX15, EPPIN, UTF1, GARIN5B, PASD1, SLC26A8, CERS3, CIB3, TPPP2, CATSPERD, FTMT, RIMBP3C, GGN, SYCE1L, CRYBA4, PCP2, CCDC42, PSMA8, H1-7, VN1R5, PCDHA13, RAD21L1, ZC2HC1B, TSPAN16, PPEF2, TKTL1, TRIM43, KASH5, CATSPERZ, MAGEA8, SLCO6A1, SPACA3, HNRNPCL2, OR1J2, TEX36, FSCB, GAGE1, CIMAP1A, TEX35, CALR3, ACR, LYZL4, ZNF560, PURG, UBE2U, GARIN4, NUP210L, TENT5D, TEX13B, SSX3, COX7B2, RSPH10B2, FUT5, ROPN1, APOBEC4, BPIFC, GOLGA6B, PCDHA5, UBL4B, FBXO47, OR56A3, CST9, SPATA21, ZAR1L, CCDC54, CCT8L2, MRGPRX4, LALBA, PDZD9, CST9L, EFCAB3, MEIOB
Column: oncotarget-08-92966-s005.xls-BRCA-genename
Caption: between samples expressing (FPKM or RSEM >1) or not expressing a given CT gene. **Supplementary Table 4**

Genes (212): SLC25A2, MAGEA6, CNBD2, FBXO39, PCDHA5, ADAMTS20, PCDHA9, FAM9C, KCTD19, H2AP, TDRD12, SPATS1, FAM221B, DMRT1, TMEM270, LYZL4, MAGEB2, CAGE1, AKNAD1, ZPBP2, IQCF1, OTP, ABHD1, DBX1, AKAP4, PCP2, GUCA1A, LRRC74A, PCDHA4, ZNF683, MARCHF10, MAGEA9B, DCST1, UBL4B, RNF133, MAEL, AXDND1, MAGEA3, TP53TG3B, MC3R, OR1J4, TKTL2, SPATA32, OR5M11, STKLD1, NUTM2F, DAZ1, SSX4, TUBA3E, CATSPERZ, GTSF1, POM121L2, MAGEA8, ACSBG2, PURG, GPR31, PRPS1L1, H2AB1, CERS3, MMP20, ACR, PRAME, GAPDHS, FUT5, KRT35, IZUMO2, TEX14, PRND, H3C12, VCX3A, MAGEB6, CCIN, SPACA3, RSPH10B2, RFX6, CLPSL2, ROPN1, PKD2L2, HORMAD1, ADAD2, LRTM3, ACTL8, LEMD1, CATSPERT, CGB5, CCDC62, TEKT5, USP26, TTC29, CTAG2, EFCAB3, ACRV1, ZDHHC19, PCDHA7, PFN4, GTSF1L, ADAM20, GOLGA6L6, LRRD1, EXD1, NLRP4, FOXE3, TKTL1, PCDHA1, SPATA22, EPPIN, CCDC83, DKKL1, SAMD7, PCDHAC1, SIRPD, APOBEC4, SMC1B, PTF1A, WDR87, FKBP6, SUN3, EQTN, MAGEA1, FAM9A, OR1J2, IZUMO1, SPATA21, SYCE3, TRIM71, NUP210L, TMEM31, FSCN3, GLIPR1L1, ZSCAN5B, KLHL10, ROPN1B, MAGEA12, TEX11, TEX19, GAST, CIMIP2A, KCNA10, TSSK1B, NUTM1, CSNK1A1L, RIMBP3C, IL13, PCDHA8, IL17F, SPMIP10, EFCAB5, SPZ1, VRTN, MAGEA11, GOLGA6L1, CRYBA4, CDC20B, PDZD9, GOLGA6B, LDHAL6B, MAGEA2, CT83, SYNGR4, CBY2, PIWIL1, NBPF6, CMTM2, DAZL, PAGE2B, ENTHD1, RAD51AP2, RFPL4B, TEX101, RPL10L, PRDM13, SLC9B1, TMEM89, NEUROG2, TPTE, PCDHA2, GARIN5B, SYCE1L, PRSS41, MAGEA4, HNRNPCL2, CGB8, KASH5, FAM209A, FEZF1, HSF5, FATE1, PP2D1, SPINK2, TEX38, GTF2A1L, HEATR9, SLC26A8, TCP11, CPA5, OTOP2, LDHC, NT5C1B, TXNDC2, DPEP3, KCNV2, IGF2BP1, PCDHA13, INHA, WFDC10A, CELA3B, CTAG1B, SPMAP2, RNF148, CSTL1, BOLL, PRSS37
Column: oncotarget-08-92966-s005.xls-COADREAD-genename
Caption: between samples expressing (FPKM or RSEM >1) or not expressing a given CT gene. **Supplementary Table 4**

Genes (168): WDR87, SEL1L2, NT5C1B, PRSS55, CT45A5, TTC29, MAGEC1, FAM209A, CCDC42, ADAMTS20, XKR3, ADIG, SPATA32, H2AB1, GOLGA6B, IZUMO1, NUP210L, AXDND1, NEUROG2, SPATA31F1, NANOS2, TRIM71, MAGEC2, ZNF683, EVX2, RHOXF2B, BPIFC, NUTM2F, TPPP2, VCX3A, CATSPERD, CDC20B, RNF151, BARHL2, ZSCAN5B, GSG1, PRSS37, KCTD19, ZAR1, VCX3B, ACR, TSACC, TCP11, ELSPBP1, ZNF679, ENTHD1, TEKT5, CCDC54, PRND, CT45A1, POU4F2, GPR139, ZNF560, GAPDHS, CATSPERT, IL13, KCNU1, LRRD1, SIRPD, SMC1B, FEZF1, LDHAL6B, CCDC185, NLRP4, KCNV2, TUBA3E, GALNTL5, ZDHHC19, GLIPR1L1, SPPL2C, TEX19, GOLGA6A, GAST, SPINK2, TMEM270, CERS3, STARD6, TRIML2, ZSWIM2, PRDM13, DKKL1, PP2D1, PCDHA9, OR2A4, PRSS54, OCM2, H1-7, ERICH6, INSL3, CIMIP2A, TSPYL6, EXD1, FOXE3, LDHC, CCL27, PCP2, GPR31, IQCF1, RFPL4B, TRIM48, TP53TG3B, RBM46, FUT5, TEX38, EFCAB3, TSGA10IP, PKD2L2, SPATA31C1, OR4N2, SYNGR4, CTAGE9, PPEF2, ADAM29, STK31, IRGC, SLC26A8, KLHL10, GUCA1A, MEIOB, SAGE1, MARCHF11, ACTL8, LIN28B, LRTM3, HORMAD2, ALLC, CTAGE6, UTF1, COX8C, TTLL2, LRRC74A, DCAF4L2, CBY2, MORC1, HSFY2, HSF5, ADAM20, CRYBA4, SPATA3, DMRT1, DAZ1, RBMXL2, HNRNPCL2, EQTN, FKBP6, TKTL2, SLC25A2, LRRC52, TDRD12, RNF148, SUN3, H3C12, RAD51AP2, DPEP3, SIX6, SPATS1, PRY2, CAGE1, RNF133, FAM221B, IGF2BP1, FATE1, CT45A2, CPA5, GTF2A1L, SOX30, TBC1D26, ACSBG2
Column: oncotarget-08-92966-s005.xls-GBM-genename
Caption: between samples expressing (FPKM or RSEM >1) or not expressing a given CT gene. **Supplementary Table 4**

Genes (258): SPANXC, ACR, MAGEA4, ZPBP2, PCDHA5, CTAG1B, SPATA32, GAGE1, TSGA10IP, NOBOX, MAGEA12, PSG3, CBY2, NLRP10, ENTHD1, RNF148, SPMAP2, MAGEB6, CSTL1, PIWIL1, ODF4, VCX, RNF133, MAGEB2, BRDT, HNRNPCL2, MRGPRX4, TPTE, SERINC4, ACSBG2, MAGEA1, KCTD19, GOLGA6L6, SLC26A8, PRAME, IL17F, FTHL17, WDR64, PRR30, TKTL1, CTAG2, MAGEA9B, NUTM1, MAGEA3, ZDHHC19, DKKL1, LDHC, DYDC1, NANOS2, YBX2, EFCAB5, RFPL4B, NT5C1B, CATSPERZ, TSACC, LDHAL6B, TEKT5, EQTN, LRRD1, PDZD9, PCDHA8, GUCA1A, GAPDHS, DAZL, SIX6, TRIM49, DPPA2, ROPN1, TDRD12, OR1J2, PCDHA4, ADAMTS20, OTP, MAGEA2, GARIN5B, ADAM20, TRIML1, CNBD2, CGB1, GSG1, IL21, IL13, PCP2, SSX4, ZAN, VCX3A, TFDP3, H2BW1, CT45A6, SPATA22, TMEM270, AXDND1, KLHL10, TEX101, SMCP, ADAM29, SPANXA2, GAGE2A, PCDHA2, DAZ1, FAM221B, UBL4B, TBC1D26, FUT5, GARIN1B, NEUROG2, CALR3, TCHHL1, NLRP4, RNF17, CCDC62, SPACA3, ROPN1B, PCDHAC1, PSG8, GOLGA6B, ACTL8, KRT33B, FEZF1, BPIFC, MEIOB, H3C12, SPATA21, TUBA3E, CRISP2, TCP11, CSN3, GOLGA6L1, FKBP6, SPATA31A3, CGB8, PDCL2, RSPH6A, CT45A2, DPEP3, MAGEA8, TUBA3C, MMP20, PRDM13, H2AB1, SPATS1, HORMAD1, DEFB126, SPATA19, TRIM43, STKLD1, NUP210L, PFN4, PLCZ1, SSX1, RSPH10B2, CT45A3, PCDHA1, LELP1, SIRPD, OR5M11, PSMA8, GAGE12D, DMRT1, CGB5, TEX35, ZSCAN5B, HSF5, ADAD2, CRYBA4, AKNAD1, SPATA4, SLCO6A1, VRTN, OR1J4, ABHD1, NKX2-4, HDGFL1, PCDHA9, FABP12, RBM46, TP53TG3B, CT45A5, ERICH6, CMTM2, CCIN, DCST1, SPATA31F1, HEATR9, TRIML2, MAGEA11, TEX15, POM121L2, CCDC185, H1-6, LIN28B, TMEM31, SMC1B, CDC20B, SPINK2, CT83, KCNV2, CT45A1, ZC2HC1B, CCDC42, GPR31, GTSF1L, PAPOLB, ANKRD7, LRTM3, RGSL1, CPA5, CST9, MAGEA6, TTLL2, PRPS1L1, MAEL, SYNGR4, TEX11, IZUMO1, WDR87, BOLL, INSL3, H1-7, MAGEC2, OTOP2, PAGE2B, PRND, SUN3, SLC9B1, FOXE3, EXD1, MARCHF10, TTC29, TGM7, MAGEC1, PURG, BTG4, KRT33A, GAST, ACRV1, KRT82, TEX19, FATE1, PCDHA7, SAGE1, SYCE3, GAGE12J, PCDHA13, KASH5, GTF2A1L, FAM209A, CATSPERT, FSCN3, INHA, OR6C2, LCE2D, TXNDC2, LCE3C, CCL27, CCDC183, UBE2U, CPXCR1
Column: oncotarget-08-92966-s005.xls-HNSC-genename
Caption: between samples expressing (FPKM or RSEM >1) or not expressing a given CT gene. **Supplementary Table 4**

Genes (284): CIB4, OR2H1, TERB1, RBM46, PRDM7, PRSS37, FKBP6, SPATA22, FAM217A, OR2G6, EFCAB3, XKR3, PRR30, CCDC62, VN1R5, RGSL1, EQTN, CALR3, FOXE3, PRAME, MORC1, FUT5, PSMA8, WDR64, ADAD2, CRISP2, KRT33B, ADAM18, SIRPD, GPR31, TSGA10IP, GOLGA6A, SOX30, PPEF2, SPATA32, IGLL1, PRDM14, DKKL1, ADAM29, ROPN1, SEL1L2, TENT5D, EFCAB5, SPATA31F1, RHOXF2B, TSSK1B, FBXO39, SLC25A2, CIMAP1A, NANOS2, PAPOLB, FAM9B, CRYBA4, VCX, GOLGA6B, COX8C, KRT82, OR1G1, PP2D1, TDRD12, SUN3, MMP20, H1-7, TBC1D26, CATSPERZ, PIWIL1, ACTL8, PCDHA1, HNRNPCL2, H3C12, CCDC185, TEX19, OPN5, HMHB1, KRT33A, CCDC54, ZNF560, MEIOB, DAZL, BEND2, PAGE5, SPATA31D1, FSCN3, SERINC4, KASH5, NUTM2F, UTF1, FAM9C, CIMIP2A, AKAP4, PRDM9, TMEM31, MAEL, IL17F, CMTM2, TEX14, GTSF1, RNF17, POU5F2, TCP11, GOLGA6L1, CT45A1, POM121L2, SMC1B, RNF148, SYCE3, TEX38, GARIN4, FAM221B, RSPH10B2, GTSF1L, UBL4B, GUCA1A, TUBA3E, SLC26A8, AKNAD1, KRT25, KLHL10, LRRD1, MAGEA3, TAS2R1, SPPL2C, SCN10A, SYNGR4, SPATA31D4, ADAM7, NT5C1B, LYPD4, LEMD1, DMRT1, GARIN6, SAXO1, RNF133, CPA5, ANKRD7, SPMAP2, USP50, OR1K1, CTAG1B, H1-6, PKD2L2, CDC20B, ZDHHC19, KCTD19, H2AB1, SPATS1, NLRP4, TKTL2, SAGE1, NUTM1, TKTL1, MAGEA2, CBY2, TSPYL6, CCIN, VRTN, HSFY2, RBMXL2, SIGLECL1, INSL3, OR11A1, ZNF705D, KIF4B, H2AC1, PCDHA2, DYDC1, PCP2, LDHC, CTAG2, ACRV1, DPPA2, ENTHD1, PCDHA8, OTP, VCX3A, HSF5, ELSPBP1, GOLGA6L6, PAGE2B, GJA8, GTF2A1L, TMEM270, TEKT5, SYCP3, LRRC52, TRIM71, TBATA, FAM209A, PDZD9, SSMEM1, PFN4, MARCHF10, GSG1, ALLC, CCDC27, ZAN, RNF113B, TUBA3C, DDI1, LRTM3, OTOP2, HORMAD1, MS4A6E, IL13, CAGE1, ADAMTS20, PLCZ1, CCDC42, PCDHA13, HORMAD2, GLIPR1L1, SYCE1L, CSNK1A1L, RAD51AP2, LDHAL6B, NUP210L, HEATR9, PDILT, IQCF1, TTLL2, PSG8, OR1J2, TXNDC2, PPP3R2, AXDND1, SPATA31C1, SPATA12, CERS3, ASB17, RSPH6A, PRPS1L1, ZSCAN5B, RNASE11, TPTE, MAGEA8, SPATA21, PIWIL3, RIMBP3C, PRSS55, SPATA31E1, CD200R1L, TTC29, ADAM20, OR3A1, BPY2, CATSPERT, FAM170A, DCST1, TSACC, CNBD2, ROPN1B, STK31, DDX4, RFPL4B, GAPDHS, CALHM4, TEX15, VCX3B, ACSBG2, MAGEA12, ERICH6, ARGFX, PCDHA9, FNDC7, TMPRSS12, PDCL2, DAZ1, FAM170B, TP53TG3B, TEX11, MAGEA6, TRIML2, INHA, MAGEC1, EPPIN, FAM9A, FAM187B, DPEP3, SPINK2, DAZ2, IZUMO1, GARIN1B, KCNV2, WDR87
Column: oncotarget-08-92966-s005.xls-KIRC-genename
Caption: between samples expressing (FPKM or RSEM >1) or not expressing a given CT gene. **Supplementary Table 4**

Genes (176): EQTN, PAPOLB, COX8C, FAM9C, CCDC54, CT45A3, REC114, TEX101, HEATR9, INHA, WDR64, WDR87, ZNF560, BEND2, ROPN1B, PCDHA4, SPATA21, PIWIL3, OR3A1, HNRNPCL2, OR5C1, TERB1, SPATA31F1, SPDYE4, ENTHD1, UTF1, OR1J4, CT45A5, OR51Q1, FUT5, FOXE3, OR1J2, OR2D2, OR10A4, LRRC74A, SLC36A3, H1-7, ZAR1L, KASH5, FOXR1, OR1L3, GTSF1, YBX2, PCDHA1, CNBD2, TMEM89, USP50, FANCD2OS, GPR32, GOLGA6A, TXNDC2, ERICH6, CAGE1, IL31, OR1C1, OAZ3, MARCHF10, FAM217A, TKTL2, IZUMO1, SYNGR4, CIMIP2A, H2BC3, TBATA, SIGLECL1, ACTL7A, PURG, OR13C3, ACTL7B, BHLHE23, TTLL8, TMEM31, AXDND1, OR5B21, SUN3, ZAN, LDHAL6B, SPATA12, NLRP4, SIRPD, PATE3, KLHL10, GSG1, OR52D1, OR4M2, SOX30, FAM221B, PCDHA5, PRKACG, LDHC, UBQLN3, MAGEA8, TP53TG3B, FAM170A, OR6V1, OR6F1, GARIN4, CDRT15, SAGE1, TMCO2, CTAGE6, TSPAN16, SPATA31C1, TCP11, TSACC, HSFY2, DNAJB8, TSGA10IP, TTLL2, TUBA3C, DPPA3, CCDC83, CD200R1L, SYCE1L, PRSS37, OR10H5, GTSF1L, EXD1, H1-6, MORC1, TEKT5, CIB3, PPP3R2, RNF151, ACR, AKNAD1, GLIPR1L1, ACTL8, ZDHHC19, IRGC, TEX15, CT45A1, PCDHA7, CT45A2, IL13, TMPRSS12, PSMA8, RBPJL, H1-1, CERS3, OR1K1, PRND, EFCAB3, CCDC42, PCDHA2, OR13G1, ZAR1, CYP11B1, MAEL, H4C6, OR4N4, CCDC27, VPREB1, GUCA1A, ANKRD7, SPATA17, GAB4, MEIOB, FNDC7, VN1R5, PAGE2B, CRISP2, TMPRSS11F, H1-8, ROPN1, OR6A2, TDRD12, H3C12, PPEF2, BOLL, APOBEC4, SPATA31E1, CLRN1, STK31, SYCP3, OR51I2
Column: oncotarget-08-92966-s005.xls-LAML-genename
Caption: between samples expressing (FPKM or RSEM >1) or not expressing a given CT gene. **Supplementary Table 4**

Genes (270): SPATA12, FAM9C, PPEF2, OR2A4, PKD2L2, ODF1, DAZL, FOXE3, PTF1A, VN1R5, KCNV2, CT45A2, SPPL2C, TPPP2, OR1E1, DDX4, GPR31, FATE1, PRY2, TUBA3E, HSFY2, GAPDHS, KRT33A, SPATA3, OR4M2, NKX2-4, DPEP3, NLRP4, KCTD19, ZNF683, FAM9A, ERICH6, FAM170B, LRTM3, TEX38, VCX3A, OR6B2, NUTM2F, MAGEA2, SAXO1, CDC20B, PP2D1, DRD3, PRSS55, MARCHF11, KRT33B, TP53TG3B, TSPY2, NUP210L, NT5C1B, UTF1, DKKL1, FAM209A, RNF133, IZUMO1, PANX3, GALNTL5, SSMEM1, CAGE1, GUCA1A, SUN3, SYCE3, SLCO6A1, SEPTIN12, TMPRSS11F, CBY2, GTSF1, FAM221B, CERS3, ZDHHC19, LRRD1, EVX2, TRIM48, OR2K2, FAM187B, H2AB1, ZNF560, MORC1, NANOS2, BARHL2, EXD1, CT45A6, GOLGA6B, WDR64, CIMAP1A, ZC2HC1B, ZNRF4, RBMXL2, RNF148, IQCF1, SYNGR4, PAGE2B, CCT8L2, MAGEA12, LDHC, GARIN4, PRPS1L1, RBM46, SAMD7, TRIM71, PRKACG, TEX11, SYCP3, H3C12, FOXR1, DMRTB1, IGLL1, BEND2, GOLGA6C, PAPOLB, ADAM29, MAGEA6, NUTM1, PRND, IGF2BP1, COX8C, NAA11, KCNU1, FKBP6, ROPN1B, CATSPERT, GPR139, SLC25A31, TSACC, MOS, HNRNPCL2, OR52E2, ALLC, SPATS1, ACTL8, SIRPD, IL13, SEL1L2, GAST, ADIG, HORMAD2, POU4F2, PRSS37, ELSPBP1, ROPN1, OPN5, PSMA8, SPATA32, EFCAB3, CTAGE9, ZAR1L, BPIFC, ESX1, GOLGA6A, CT45A3, H1-7, YBX2, TSPYL6, CT45A5, TEKT5, TDRD12, GK2, CRYBA4, KLHL10, CCL27, ZAR1, SYCE1L, MAGEA4, MAGEA8, ENTHD1, TSGA10IP, CPA5, GLIPR1L1, SLC25A2, TPTE, TTLL2, CTAGE1, RSPH6A, PCP2, AXDND1, LRRC74A, OR4N2, CT45A1, ACRV1, USP29, SMC1B, IRGC, ADAM20, ZSWIM2, SOX30, PSMB11, LEMD1, ACR, FSCN3, ANKRD7, LIN28B, PRAME, GTF2A1L, EQTN, RFPL4B, SPEM1, GARIN1B, RNF151, FBXO39, SPATA21, VCX, ACSBG2, CCDC185, TCP11, TRIML2, RIMBP3C, ZSCAN5B, RNF17, GSG1, SPATA31C1, CCDC54, TKTL2, PRSS54, VRTN, OR4N4, ADAMTS20, MEIOB, SMCP, ERICH6B, SPATA31F1, LRRC52, CTAG1B, STARD6, DMRT1, OR2H1, BMP15, SPINK2, SPMAP2, GOLGA6L6, OTP, LDHAL6B, PPP3R2, BTG4, FUT5, STK31, PIWIL3, TSSK1B, DAZ1, FEZF1, SLC6A5, SIX6, INSL3, WDR87, CSNK1A1L, CTAG2, LYZL4, KIF4B, HSF5, POM121L2, CCDC42, NEUROG2, XKR3, GOLGA6L1, TSPAN16, DEFB119, PRDM13, RBPJL, RAD51AP2, TBC1D26, DCAF4L2, CATSPERD, OR3A1, CIMIP2A, TTC29, FNDC7, SLC26A8, GARIN5B, TEX19, SLFNL1, SAGE1
Column: oncotarget-08-92966-s005.xls-LGG-genename
Caption: between samples expressing (FPKM or RSEM >1) or not expressing a given CT gene. **Supplementary Table 4**

Genes (364): RPL10L, BOLL, LYZL4, PCDHA9, CAPZA3, SPATA31F1, BRDT, CIB3, ASZ1, IQCF1, MAEL, IZUMO1, FANCD2OS, VCX3A, GOLGA6L1, TENT5D, GAST, ZPBP2, CERS3, CT45A5, TSSK1B, KCTD19, WFDC10A, PRND, HMHB1, OR10H5, ZNF679, HORMAD2, TMPRSS11F, MAGEA4, TRIM48, FAM9B, ZAR1, RSPH6A, FUT5, CCIN, TRIM49, FNDC7, TBC1D26, MAGEC1, RFPL4B, SPATA31E1, BPIFC, DCST1, EDDM3B, GARIN5B, KRT33B, SYCP3, MAGEA1, RNF133, TEX11, KCNA10, DDX53, MS4A6E, PRPS1L1, RFX6, EXD1, CMTM2, KCNV2, CLPSL1, SYCE3, TERB1, NLRP4, CATSPERZ, NUP210L, DAZL, GLIPR1L1, GOLGA6A, CPXCR1, MAGEA9B, HEATR9, SAXO1, IGLL1, CRISP2, TRIM71, IL13, SPATA21, ACRV1, SMC1B, NLRP8, H2BW1, RHOXF2B, ADAM29, CAGE1, H1-7, HNRNPCL2, COX8C, ABHD1, GTF2A1L, ANKRD7, PLCZ1, CALR3, FOXE3, DCAF8L2, DDX4, ZSCAN5B, GTSF1, DPPA3, PANX3, PURG, SSX4, GSTA5, HSF5, OTOP2, NUTM1, TEKT5, HSFY2, OR56A3, GSG1, LIN28B, MAGEB1, TTC29, EQTN, TCHHL1, ACTL8, LRTM3, SIRPD, RIMBP3C, SYNGR4, SYCE2, MAGEA12, TKTL2, VRTN, PRDM9, IL21, DCAF4L2, YBX2, LRRC52, PCDHA13, CCDC62, PCDHA5, DMRTC2, TMEM89, SSX1, GTSF1L, CD200R1L, NLRP5, TGIF2LX, GIP, KASH5, LYPD4, ZDHHC19, FAM170A, PRAME, TFDP3, FAM187B, CTAG1B, OR1J4, BARHL2, GPR31, VCX, POU5F2, SSX5, GAPDHS, FAM47C, LDHC, ZAR1L, OR1J2, RAD21L1, SERINC4, CSTL1, PRSS41, CCDC166, ZNF560, BTG4, CRYBA4, TUBA3C, FAM9C, PPEF2, SPATA32, SLCO6A1, SAGE1, TSACC, KCNU1, PCP2, FSCN3, EFCAB5, NBPF6, WDR87, DKKL1, NAA11, TMCO5A, WDR64, FEZF1, SPATS1, UBL4B, H2AB1, PRDM13, TEX15, DEFB126, MAGEB16, CT45A2, SPMAP2, CDC20B, IZUMO2, RBM46, OR3A1, R3HDML, WFDC6, PSG8, FAM221B, MAGEA6, DAZ1, DCAF8L1, GARIN4, MEIOB, GAGE12D, TXNDC2, PIWIL3, UBE2U, ACSBG2, CGB5, GARIN1B, TEX101, COX7B2, PGK2, BANF2, SPATA4, GAGE12J, PAPOLB, ADAD2, ACR, POM121L2, EFCAB3, FBXO39, ROPN1, GUCA1A, DMRT1, RSPH10B2, FTHL17, CLPSL2, KLHL10, CT83, DPEP3, MAGEB6, RBMXL2, SLC26A8, SPANXA2, PSMA8, H3C12, VCX3B, ROPN1B, MAGEA8, RNF113B, SLC9B1, PCDHA1, PIWIL1, CT45A3, PKD2L2, GAGE1, LRRD1, PRDM7, SUN3, GAB4, TTLL2, USP26, IRGC, TRIML2, CIB4, CT45A1, APOBEC4, NT5C1B, TEX38, AXDND1, PP2D1, PDCL2, FKBP6, TP53TG3B, MAGEB2, TGM7, CSNK1A1L, RBPJL, PAGE2B, CTAG2, GOLGA6L6, IGF2BP1, SCN10A, SLC25A2, FMR1NB, CCDC42, SIX6, CCDC54, OTP, MARCHF11, ADAM20, CIMAP1A, PAGE5, NUTM2F, GOLGA6B, TSPYL6, PAGE1, TMEM31, GJA10, CBY2, SPINK2, VN1R5, TCP11, PRSS37, SSX2, PCDHA8, PAGE2, SPATA31C1, PSG3, MAGEA3, CFHR5, ADAM2, PDZD9, TEX19, SEPTIN12, CGB8, CIMIP2A, CCDC185, EPPIN, SPEM1, ENTHD1, RAD51AP2, XKR3, TMPRSS12, GAGE2A, ADAMTS20, LRRC74A, MAGEA2, LDHAL6B, RNF17, FAM170B, SPANXC, REC114, TKTL1, CATSPERD, UTF1, CNBD2, TEX35, HORMAD1, SPATA22, NEUROG2, PASD1, PCDHA2, TMEM270, MARCHF10, DYDC1, MAGEC2, ERICH6, TPTE, SPMIP9, SPACA3, SOX30, TRIM51, NKX2-4, MAGEA11, H1-6, TSGA10IP, RNF151, RNF148, FBXO47, INHA, CGB1, FATE1, CPA5, LEMD1, TDRD12, AKNAD1, WFDC11, TUBA3E, FAM209A
Column: oncotarget-08-92966-s005.xls-LUAD-genename
Caption: between samples expressing (FPKM or RSEM >1) or not expressing a given CT gene. **Supplementary Table 4**

Genes (326): TENT5D, MARCHF10, CT45A2, SSX2, PRAMEF6, KASH5, PTF1A, POM121L2, PCDHA1, PRSS55, MORC1, TCP11, SSX4, ACRV1, UBL4B, OR52L1, NBPF6, OR1J2, OPN1LW, SLC25A2, OR5B12, ROPN1B, CGB5, CRYGC, GIP, SPATA32, R3HDML, PANX3, ADAD2, TP53TG3B, TAS2R1, EDDM3B, KRTAP10-2, AKAP4, WDR64, ZNF479, PAPOLB, CCDC27, H1-7, CSTL1, SPATA21, MAGEB6, POTEC, RHOXF2B, TMCO5A, CT45A3, PRSS41, KCNV2, NANOS2, DCST1, HORMAD1, RNF133, GARIN5B, DMRT1, ANKRD7, SLCO6A1, NUP210L, ACTL8, MAEL, EQTN, CPXCR1, CT45A1, FAM209A, CCL27, GSG1, PDCL2, FAM9C, TMEM89, MAGEB2, OR1L3, CRISP2, CCDC54, TSSK1B, PAGE2, OR3A1, EPPIN, PATE3, ZNF679, DAZL, GUCA1A, POU5F2, TXNDC2, TTC29, ADAMTS20, OR6V1, POTEG, SUN3, TSGA10IP, RNF151, EFCAB5, PCDHA2, LRTM3, RFPL4B, MEIOB, OR56A5, MAGEB1, TGM7, CCDC185, HNRNPCL2, DPPA2, TGIF2LX, ZAN, ESX1, SAXO1, CST9, CALHM4, DMRTB1, ACSBG2, MAGEA4, GAGE12D, TBATA, MAGEA1, IQCF1, PASD1, TDRD12, MAGEC2, MARCHF11, PCDHA13, OTP, OTOP2, PCDHA9, GPR31, TMEM270, GARIN1B, AKNAD1, RBMXL2, COX8C, TPTE, OR11H4, CGB1, SLC26A8, APOBEC4, GJA8, STK31, OR5M11, DCAF8L1, PRSS37, ZNF560, CTAG1B, ADAM20, VCX, CSNK1A1L, MBD3L1, PRAMEF11, PFN3, SEL1L2, TEX38, GAGE2A, CCDC42, MAGEA2, TEKT5, DEFB126, ZC2HC1B, CDC20B, MAGEB4, CTAG2, CNGA2, ALLC, FKBP6, TUBA3E, MAGEA11, ACR, LRRD1, TRIM71, PRDM9, TEX19, CIB4, CCDC166, PGK2, NUTM2F, RAD51AP2, VRTN, NEUROG2, TMPRSS12, PRR20A, SPEM1, ROPN1, SCGB1D1, LIN28B, SLC9B1, OR1N1, ENTHD1, BANF2, RNF148, RIMBP3C, SPACA3, RSPH6A, CGB8, BARHL2, TKTL2, H4C6, PIWIL1, PCDHA5, VCX3A, PDZD9, NT5C1B, SSX5, GAB4, FBXO47, RNF113B, FANCD2OS, OR56A3, SAGE1, CCDC62, PRSS38, BOLL, LDHAL6B, CIMIP2A, BPIFB3, CAGE1, NLRP4, RBM46, TRIM49, PP2D1, MMP20, OR2V2, GOLGA6A, SPAG11B, CMTM2, DPEP3, FOXE3, PCDHA8, SEPTIN12, SPATA19, TRIM43, SPATS1, CIMAP1A, SPATA22, GTSF1L, FNDC7, MAGEA8, DEFB123, LRRC52, HEATR9, FAM221B, TEX11, BTG4, OR1J4, PRDM7, CERS3, SPINK2, SYCP1, CLPSL2, SHCBP1L, PAGE2B, GARIN4, CLPSL1, MAGEA6, OR6F1, WDR87, VCX3B, MAGEC1, FUT5, GOLGA6B, PKD2L2, TSPYL6, CNBD2, EXD1, PRAMEF1, TEX101, GTF2A1L, GARIN2, TBC1D26, AXDND1, CATSPERZ, MAGEB18, ZPBP, TKTL1, BRDT, H1-6, TTLL2, FATE1, MAGEA12, SYCE3, IZUMO1, NUTM1, GAST, PRND, SPMAP2, H2BW1, RBPJL, PRAMEF9, KCTD19, DYDC1, H2BC3, H1-1, TEX15, FAM47C, OR8A1, SPATA4, COX7B2, ZNF705D, CATSPERD, UTF1, WFDC6, SPATA31F1, TMEM31, UBE2U, CT45A5, IRGC, MAGEA3, HSF5, MAGEB3, SIRPD, DCAF8L2, ZSCAN5B, DDI1, NAA11, PRAMEF4, VN1R5, SYNGR4, KLHL10, PRDM13, TPD52L3, ZDHHC19, SPATA31C1, SSX1, OR1C1, CALR3, MAGEA9B, LDHC, CPA5, PAGE1, SPAG11A, H3C12, GTSF1
Column: oncotarget-08-92966-s005.xls-OV-genename
Caption: between samples expressing (FPKM or RSEM >1) or not expressing a given CT gene. **Supplementary Table 4**

Genes (279): CRISP2, TTC29, ZNF560, SPATA31E1, OTP, H2AB1, CCL27, DCAF4L1, SMIM21, ADAM29, ADAM2, TBATA, PANX3, PRPS1L1, POU5F2, NT5C1B, TEX101, DYDC1, MARCHF11, DAZ1, VCX3B, OR2H1, DPEP3, CAGE1, ERICH6, SPATA31F1, EXD1, FKBP6, CMTM2, PGK2, ZPBP, WDR64, EFCAB3, HSF5, CCDC42, DEFB126, OR4N2, RNF17, PRDM13, SPATA12, CELA3B, CRYBA4, PURG, ADAD2, VRTN, ADAM7, TEX11, CLPSL2, CIB4, MAGEA3, PRSS37, PCDHA7, DDX4, CCDC54, FAM9B, GARIN1B, FUT5, PCDHA2, SPMAP2, LIN28B, TEX15, OR5B12, CCDC185, CSNK1A1L, SEL1L2, FAM47C, SPATA4, CATSPERT, GARIN5B, SLC26A8, CPA5, PIWIL1, PRAME, DKKL1, KLHL10, PKD2L2, ADIG, H1-6, GPR31, MAGEA1, WFDC6, OR1J2, TEX38, PCDHA9, FAM9C, RNF148, GOLGA6B, RNF151, ACR, ENTHD1, UBL4B, MARCHF10, MAGEC2, LDHC, OR2J3, FATE1, PCDHAC1, CATSPERZ, FANCD2OS, SEPTIN12, MAGEA2, TDRD12, COX7B2, INSL3, SPINK2, TRIM49, LRRD1, CABS1, NLRP8, KCTD19, CGB5, PCDHA5, PRDM7, SPATA22, PDZD9, WDR87, COX8C, FOXE3, SPATS1, VCX3A, SIX6, CIB3, ADAM20, LRTM3, CCIN, OR1C1, INSL6, RNF133, ACSBG2, RBM46, MAGEA6, CTAG2, TSSK1B, HEATR9, KCNV2, GPX5, ZDHHC19, PDILT, TENT5D, ANKRD7, PP2D1, OR2G6, SPZ1, GTF2A1L, PCDHA8, NLRP4, KASH5, IZUMO2, TCP11, AMELY, BOLL, GLIPR1L1, LYPD4, ACRV1, MMP20, NLRP5, SPATA31C1, OR4M2, TMEM31, FBXO39, DEFB129, DMRTC2, RSPH10B2, ZSCAN5B, POTED, ASZ1, VCX, RBPJL, OR6F1, RIMBP3C, TXNDC2, RNASE12, CDC20B, TTLL2, IL13, PRY2, TUBA3C, TMPRSS11F, CALR3, PPEF2, CNBD2, RSPH6A, TSGA10IP, CSTL1, SYNGR4, EVX2, DAZL, PRND, PAGE2B, RFX6, GUCA1A, CIMIP2A, MEIOB, SPAG11B, POTEC, SPAM1, OR4N4, MORC1, ALLC, CALHM4, TMEM89, CDY2B, OR51A7, MAEL, H1-7, PAPOLB, OR10H5, TP53TG3B, H3C12, CATSPERD, SYCE3, TEX35, RFPL4B, SMC1B, MAGEA12, STK31, KCNU1, DPPA5, H2BC3, KIF4B, ADAM18, SYCP3, GAPDHS, TBC1D26, BARHL2, AKNAD1, TEX19, SSX2, CCDC83, FSCN3, FEZF1, OR13G1, DAZ3, MAGEC1, LEMD1, GTSF1, PPP3R2, TKTL1, ACTL8, EFCAB5, SPATA32, FAM187B, FAM209A, CTAG1B, CERS3, FAM170A, TGM7, IGF2BP1, IZUMO1, AXDND1, IQCF1, HSFY2, CCDC166, PCDHA1, DCST1, DAZ2, MAGEA8, ZPBP2, SOX30, HNRNPCL2, APOBEC4, TMEM270, RNF113B, NUP210L, NEUROG2, CFHR5, RBMXL2, SAXO1, GARIN4, OR51S1, PCDHA13, EPPIN, CRISP1, TPTE, SLC25A2, OR5B2, CCDC27, RAD51AP2, LDHAL6B
Column: oncotarget-08-92966-s005.xls-PRAD-genename
Caption: between samples expressing (FPKM or RSEM >1) or not expressing a given CT gene. **Supplementary Table 4**

Paper: PMC5696236 (part 1 of 4)
